Paper: PMC13814064
Gene lists read by software from the paper's tables and supplementary files (Rummagene). Names were converted to human gene symbols, whatever the organism studied; row order is not kept.

Column: mmc1.pdf-2-Unnamed_0
Genes (24): IL2, NTF3, TSLP, IL5, CCL7, SLAMF1, NGF, GDNF, IL4, IL17C, SULT1A1, IL2RB, IL20RA, IL33, CD5, TNFSF12, CCL28, IL17A, LIF, ARTN, NRTN, IL22RA1, IL13, SIRT2

Column: mmc1.pdf-2-Unnamed_1
Genes (28): IL10, CX3CL1, CXCL5, ADA, TGFA, IL7, CCL25, IL6, CD8A, TNFSF10, LTA, CCL11, CCL19, AXIN1, IL12B, IFNG, STAMBP, LIFR, FGF19, CCL4, KITLG, CXCL9, IL10RB, CCL3, CCL20, TNF, CXCL11, TNFSF11

Column: mmc1.pdf-2-Unnamed_2
Genes (24): CXCL8, CD274, CD40, OSM, TNFRSF9, CDCP1, HGF, CCL23, CCL8, CSF1, MMP10, CST5, DNER, CCL13, CXCL1, CD6, CD244, TNFRSF11B, IL18, S100A12, CXCL10, CCL2, VEGFA, CXCL6

Column: mmc1.pdf-3-IL6; mmc1.pdf-7-IL6
Genes (58): CXCL8, TNFSF12, SLAMF1, CCL20, CXCL1, CCL23, CCL11, IL7, SIRT2, CD8A, IL18, CCL3, CCL8, CXCL6, CCL13, CCL4, LTA, CCL19, CSF1, CDCP1, TGFA, OSM, TNFSF14, LIFR, CXCL5, CD5, CXCL10, CST5, HGF, CD40, KITLG, CXCL9, IL10, TNFSF11, IFNG, CCL2, CCL7, MMP10, S100A12, STAMBP, TNFSF10, CD6, TNF, CCL25, AXIN1, IL10RB, CX3CL1, SULT1A1, CXCL11, VEGFA, CD244, IL12B, TNFRSF11B, CD274, FGF19, TNFRSF9, ADA, DNER
